Paper: PMC9584757
Gene lists read by software from the paper's tables and supplementary files (Rummagene). Names were converted to human gene symbols, whatever the organism studied; row order is not kept.

Column: mmc2.xlsx-Table_S14-Table_S14_Genetic_instruments_for_epigenetic_age_acceleration
Genes (31): AKIRIN1, ARHGAP22, ASPA, ATP8B4, DIP2C, EDARADD, ENO1, KLF14, KPNA4, MECOM, MSI2, NFKB1, NHLRC1, OPALIN, P2RX3, PBX1, POU5F1, PPP1R17, PSMD3, PURB, RIPPLY3, RPN1, SELP, SMARCC1, TERT, TMEM121B, TPMT, UBASH3B, ZFHX3, ZFP57, ZNF25
